Gene lists read by software from the paper's tables and supplementary files (Rummagene). Names were converted to human gene symbols, whatever the organism studied; row order is not kept.

Genes (10): MT-ATP6, MT-ATP8, MT-CYB, MT-ND1, MT-ND2, MT-ND3, MT-ND4, MT-ND4L, MT-ND5, MT-ND6
Column: genes-14-00414.nxml--Gene

Paper: PMC9957443
